Paper: PMC13616702
Gene lists read by software from the paper's tables and supplementary files (Rummagene). Names were converted to human gene symbols, whatever the organism studied; row order is not kept.

Column: v1.xml-Table_1-Gene
Genes (5): MAP3K6, HK3, MPO, MMP8, MMP9
